Paper: PMC4724067
Source: Rummagene, which extracts columns of genes from supplementary tables. Genes are given as human symbols even where the study used another organism, and not in the table's order.

Column: 12984_2016_Article_117.nxml--Unnamed_0
Caption: of all the normalized EMG waveforms obtained from the muscles innervated by such segment [**2**]  Mapping of the muscle activity on the spinal cord segmentsC2C3C4C5C6C7C8T1
Genes (6): C5, C2, C4A, C7, C6, C3
